Source: Rummagene, which extracts columns of genes from supplementary tables. Genes are given as human symbols even where the study used another organism, and not in the table's order.

Genes (260): SKIC3, ATP6V1F, EMC2, TSEN34, MUC3A, ROMO1, KCTD10, KLHL22, IGF2, ZNRF1, GNPTG, FAM107A, CACNG4, DCN, RPS21, TSLIG3B, IGFN1, ATP6V0C, BRD4, TRPM3, LRIF1, ATP9A, SLC25A4, COX14, USP21, EBPL, GJA1, OGDHL, HAPLN1, PSMC5, ZNF800, HNRNPCL1, ZSWIM8, TRIM8, TOB2, HMGCR, PREX2, CKMT1B, IRAK1BP1, TMED9, TOMM7, RBP1, MID1, MYO9B, ENO1, UBE2R2, GLO1, ANKRD37, C11orf96, ACTG1, MARCKS, ABCC9, PLA2G7, COXFA4, STON1, KANSL2, RSPH10B2, CYP2J2, NDUFC2, SPR, ADPRH, MAPK1IP1L, COX6C, RSPH10B, ZNF429, COL6A1, P2RY12, FEZ2, CDKN1A, SNX17, MROH1, SLC7A6, INTS7, RPL13, MT1X, SLC1A3, DNAJB9, SLC9A8, ABCA3, NEUROD1, SLC17A7, COX17, DDO, HDAC6, SNRPF, TMEM158, RAMP2, SREBF2, NDUFB10, RPL39, TMSB4X, TMEM47, NME2, GNB2, PHLDA1, UBL4A, SARNP, BEX2, TXNDC17, MAU2, HNRNPCL2, ATP11B, FEZ1, DPY30, HSD17B11, ADGRL4, PNPLA3, CCDC34, TIMP3, TUBB3, PDGFA, PDCD5, CIBAR1, PEG10, PEX6, SUMO1, CWC15, MFAP1, GON7, RNPS1, HLA-DMA, RPS2, FNDC1, ETNPPL, PRELP, IFTAP, AQP4, GBP2, SAMHD1, OTUD3, CSTB, RPL38, BASP1, ZIC2, MED20, NDUFC2-KCTD14, NOL7, ZNHIT3, SFR1, NDUFAF2, RCC2, NFE2L2, RPS27L, SVBP, PDIA3, APBB1IP, HNRNPCL4, NR2F2, TAGAP, NRGN, AAMP, CCDC66, UQCRQ, CTBP1, PODXL, FYB1, SKAP1, SRP19, TDG, HNRNPCL3, AP1B1, LRRTM1, ZNF335, EML1, CKMT1A, NDUFS6, SMIM18, HSPA5, COX20, NDUFB4, GBP6, SLC6A20, ZFP36L1, PGK1, VPS11, GPS1, SRGN, DYNLRB1, DENND6B, EIF5A, CP, TTYH3, GLCCI1, SNAPC4, GFAP, PPIL1, B2M, STON1-GTF2A1L, RPL36, SH3BP1, GLUL, NEUROD2, CYSTM1, PHAX, HAGHL, ATP5F1E, JOSD2, MPC2, MDC1, ANKRD16, TMEM50A, KRCC1, TRIM66, HNRNPC, FLNB, BLTP3A, HOPX, EIF5AL1, BEX1, SERPINB9, TRPM4, ID1, CAT, ATP5MC3, PAPSS2, DBI, TSC22D4, NOP10, GTF2A2, SYT3, KDELR1, LRRC45, S100A13, SLC7A11, CFAP68, TMEM9, GJB2, DOK5, CREG1, DECR2, RIDA, CACYBP, ZNF34, ZNF780A, SRCAP, MYL12B, SOX2, C3orf70, GGCT, NRXN1, DYNLL2, CHST2, RPS28, LIX1, SPARC, SLC13A3, SERPINE2, SPACA6, RNF128, VIM, OAZ1, SSH3, LUZP2, ARPC2, GPR88, PRDM8, EFNA2, AIFM3, LMO4, LRRC3B
Column: mmc1.xlsx-Sheet_1-Gene
Caption: Multimedia component 1

Paper: PMC8253914
